Paper: PMC4887981
Gene lists read by software from the paper's tables and supplementary files (Rummagene). Names were converted to human gene symbols, whatever the organism studied; row order is not kept.

Column: srep26882.nxml--Gene_symbol
Caption: for targeted analysis by mass spectrometry. Representative members under this category are shown in **Table 1**  A list of Candidate proteins with secretory potential observed in DA, for post-treatment surveillanceANXA5APOEBCANCALRCANXCD14CPEGFRERAP1FN1GSNHPHPXHSP90B1HSPA5ITGA6ITGB1ITIH2LGALS3BPLMAN2NUCB2PDIA4PPIBS100A10SERPINA1SPARCTMED4TNCTPP1
Genes (29): ANXA5 APOE BCAN CALR CANX CD14 CP EGFR ERAP1 FN1 GSN HP HPX HSP90B1 HSPA5 ITGA6 ITGB1 ITIH2 LGALS3BP LMAN2 NUCB2 PDIA4 PPIB S100A10 SERPINA1 SPARC TMED4 TNC TPP1
